Paper: PMC5482873
Gene lists read by software from the paper's tables and supplementary files (Rummagene). Names were converted to human gene symbols, whatever the organism studied; row order is not kept.

Column: 41598_2017_Article_4448.nxml--Cellular_Pathway
Caption: Table **2**  Gene expression analysis in human leukocytesBase Excision RepairFEN1LIG1LIG3MPGOGG1PARP1PCNAPNKPPOLBTDGUNGCCNOXRCC1Damaged DNA BindingERCC1ERCC2H2AFXMSH2MSH3RAD1RAD51RAD51CXRCC2XPAXPCMUTYHNTHL1Double Strand Breaks RepairMRE11PRKDCRAD52XRCC6Cell Cycle Checkpoints and ApoptosisATMBAXBCL2CASP3CHECK1GADD45Antioxidants and Defence SystemsSOD1GPX1GSROXR1HSPA4
Genes (40): ATM BAX BCL2 CASP3 CCNO ERCC1 ERCC2 FEN1 GADD45A GPX1 GSR H2AX HSPA4 LIG1 LIG3 MPG MRE11 MSH2 MSH3 MUTYH NTHL1 OGG1 OXR1 PARP1 PCNA PNKP POLB PRKDC RAD1 RAD51 RAD51C RAD52 SOD1 TDG UNG XPA XPC XRCC1 XRCC2 XRCC6

Column: 41598_2017_Article_4448.nxml--Gene
Genes (5): APEX1 BRCA1 BRCA2 CAT TP53
